Paper: PMC8127566
Gene lists read by software from the paper's tables and supplementary files (Rummagene). Names were converted to human gene symbols, whatever the organism studied; row order is not kept.

Column: 1415-4757-GMB-44-2-e20200253.nxml--m
Caption: in the naive state and consequently, resulted in embryonic lethality during the implantation phase (**Table 1**)  m6A methylation related to embryo developmentMethyltransferase (Writers)METTL3METTL14METTL16WTAPDemethylase (Erasers)FTOALKBH5Binding proteins (Readers)YTHDC1YTHDCYTHDF2IGF2BP1
Genes (9): YTHDC1 IGF2BP1 METTL16 FTO YTHDF2 METTL3 ALKBH5 METTL14 WTAP
